Paper: PMC10746411
Source: Rummagene, which extracts columns of genes from supplementary tables. Genes are given as human symbols even where the study used another organism, and not in the table's order.

Column: mmc1.docx-0-Primers
Caption: Multimedia component 1
Genes (6): GAPDH KMT5C NQO1 SMYD3 SNAI1 SUV39H1
